Paper: PMC10929823 (part 1 of 2)
Source: Rummagene, which extracts columns of genes from supplementary tables. Genes are given as human symbols even where the study used another organism, and not in the table's order.

Column: aging-16-205567-s003.xlsx-Supplementary_Table_3-Supplementary_Table_3_The_upregulated_mRNA_in_IVDD_based_on_GSE56081
Genes (416): ABCB11 ACAN ACP7 ACRV1 ACTG2 ADAMTS13 ADAMTS2 AEBP1 AHNAK2 ALOX15B AMPH AMZ2 ANGPTL4 ANGPTL6 ANKH ANKRD37 ANO6 AP2S1 AP3M2 APLN ARHGEF9 ATF4 B3GNT7 BACC1 BAG1 BAMBI BBC3 BCCIP BCL2L10 BCL2L2 BNIP3L BOD1 BRI3 BTRC C1RL C1orf21 C7orf57 CAMP CAMTA1 CAPS CARF CATSPER2 CCDC9 CCDC91 CCDC97 CCL3 CCL5 CCND2 CD99 CDC23 CDK2AP1 CEBPB CEBPG CELF6 CES2 CETN2 CHI3L1 CHI3L2 CHN1 CHPT1 CHSY1 CILP2 CITED2 CLEC3B CLK1 CLNS1A CLTA CMTM5 CNMD COL11A2 COL1A2 COL2A1 COL8A2 COL9A3 COMMD6 COMP COPZ2 COXFA4 COXFA4L2 CP CREB3L4 CRIP1 CRLF1 CRTAP CRTC2 CSF3R CST2 CST3 CTSD CYP1B1 CYTH3 DARS1 DEFA3 DEPP1 DEXI DGKZ DICER1 DLGAP4 DLX4 DNAJC9 DOK2 DOK3 DSEL ECM1 EIF1 EIF4A2 EIF6 ENO1 ENO2 ENOSF1 FAM162A FAM167A FAM180A FAM229B FAM50B FBXO7 FLRT2 FLRT3 FMOD FN1 FNDC1 FOS FOXF1 FOXO1 FPR1 FRRS1L FST FSTL5 FUT3 FUT4 GAS1 GAS6 GLT8D2 GLTP GNG4 GPM6A GPR146 GPR25 GREM1 GSX2 GTF2A1 GUSB GYPC H1-1 H1-10 H2AC11 H2AC13 H2AC15 H2AC19 H2AC21 H2AC4 H2AC7 H2AZ2 H2BC11 H2BC12 H2BC3 H3C12 H3C13 H3C15 H3C2 H3C7 H3C8 H4C2 H4C4 H4C5 HADH HBB HBD HES6 HFE HHIPL1 HLA-DRB1 HLA-DRB5 HMBOX1 HMGCR HNRNPH3 HPN HSPA1B HSPBP1 HTRA1 ICAM3 ID2 IER2 IFT43 IGFBP4 INTS3 ITFG2 ITGAM ITGB1BP1 ITGBL1 IVNS1ABP JUN JUNB KCNG1 KCNJ2 KCTD12 KDELR3 KIF9 KIFC3 KLF2 KLF4 KLHL21 KLHL5 LAMA4 LANCL1 LFNG LGALS3 LPAR4 LRRC15 LTA LTBP1 LTBP2 LTBP4 LUM LYPD5 MACO1 MAFB MAGEA6 MAGIX MARVELD1 MATK MBP MEF2D METRNL MFAP4 MFGE8 MGP MKNK2 MLEC MLPH MMP2 MPLKIP MRO MXRA8 MYBBP1A MYH2 MYO1C NBPF14 NCAN NETO1 NFKB2 NKG7 NOC3L NOL3 NOSTRIN NQO2 NR1H3 NRN1 NSG2 NUDT6 NXF3 NXPH4 P3H1 PCBP1 PCOLCE2 PDE4DIP PDPN PEMT PF4 PGF PGGHG PKD1 PKN1 PLCXD3 PLOD1 PLPP3 PLPP5 PLXNB1 PMM1 PMP22 PMVK PODN POLR2C POLR2J2 POM121 POSTN PPBP PPP1CA PPP2R1A PPP2R2B PRDX2 PRDX6 PRELP PRKAR1B PRM2 PTGER2 PTGES PTP4A3 PTPRB PVALB PYCR2 QRICH1 QSOX1 RAB28 RAB6C RABGGTA RASL10A RBM38 RCAN1 RELL1 RGCC RGS11 RGS2 RIOX2 RMND5B RNF138 RNF166 RNF19B RNF39 RP9 RPL13 RPL15 RPL36 RPL41 RPS29 RUFY1 RUSF1 S100A1 S100A4 S100A8 S100A9 SAA1 SAE1 SAT2 SC5D SCARA3 SCG5 SCRG1 SEC22C SELPLG SEMA7A SERPINA3 SERPINA5 SFPQ SFRP5 SFSWAP SFT2D3 SGK3 SIAH1 SIGMAR1 SIVA1 SKP2 SLC22A1 SLC25A37 SLC26A1 SLC36A2 SLC6A18 SLC75A1 SLFN12L SMAD3 SMARCD3 SNAI1 SNX15 SNX6 SNX8 SOCS3 SOCS6 SOX11 SPAG4 SPARC SPATA22 SPATA31A1 SPATA31C1 ST6GALNAC4 STARD10 STARD8 STX8 SYNPO TC2N TCHP TFR2 TGFB1 THADA THAP8 TIMM29 TIMP1 TLR9 TMBIM4 TMEM128 TMEM45A TNFAIP6 TNNC2 TNNT3 TNPO2 TOB1 TPCN2 TREM1 TRMT112 TRPV4 TRPV5 TSHZ3 TSPAN32 TUSC3 TWIST1 TXNRD1 UBE2G2 UBXN11 UNC50 URGCP VGLL2 VKORC1 VMA21 VPS28 WSB1 XCR1 XPOT YBX1 ZCCHC3 ZFP36 ZFX ZNF14 ZNF22 ZNF234 ZNF521 ZNF853 ZSWIM7

Column: aging-16-205567-s003.xlsx-Supplementary_Table_4-Unnamed_2
Genes (2267): ABAT ABCA1 ABCA8 ABCC5 ABCE1 ABCG2 ABHD2 ABHD3 ABI2 ABL1 ACACA ACADM ACBD5 ACCS ACER3 ACOX1 ACSL3 ACTR1A ACTR2 ACTR3 ACVR2A ACVR2B ADAM10 ADAM12 ADAM17 ADAM22 ADAMTS19 ADAMTS5 ADAMTS6 ADARB1 ADCY9 ADD1 ADD3 ADH5 ADIPOR1 ADNP2 ADO AFAP1 AFDN AFF1 AFG2A AGAP1 AGFG1 AGFG2 AGL AGO1 AGO4 AGTPBP1 AHRR AIDA AK9 AKAP1 AKAP13 AKAP5 AKAP9 AKR7A2 AKT2 AKTIP ALDH1A1 ALDH1A2 ALDH1B1 AMMECR1 AMMECR1L AMZ1 ANAPC16 ANGPTL2 ANKFY1 ANKHD1 ANKIB1 ANKLE2 ANKRD10 ANKRD17 ANKRD27 ANKRD28 ANKRD50 ANKRD52 ANKS1B ANP32B ANXA1 ANXA3 AP1AR AP1G1 AP1M1 AP1S3 AP2A1 AP2B1 AP3M1 AP5B1 APAF1 APLN APLP2 APOL2 APOLD1 APPBP2 APPL1 AQP3 ARAF ARAP2 ARB2A AREL1 ARF1 ARF4 ARHGAP11A ARHGAP12 ARHGAP19 ARHGAP28 ARHGAP42 ARHGEF10 ARHGEF12 ARHGEF37 ARHGEF7 ARID1A ARID2 ARK2C ARK2N ARL13B ARL4A ARL4D ARL5A ARL6IP1 ARL6IP5 ARMC1 ARNT ARPIN ARPP19 ARRDC4 ARSB ASB6 ASB7 ASCC3 ASH1L ASPH ASXL3 ATAD2B ATF2 ATF3 ATF4 ATF6 ATF7 ATF7IP2 ATG4A ATG7 ATL2 ATOSA ATP10D ATP13A2 ATP1A1 ATP1B1 ATP2A3 ATP2B4 ATP6AP1 ATP6V1E1 ATP7A ATP9A ATRNL1 ATXN1 ATXN7L1 AUTS2 AXIN2 AZI2 B3GALNT2 B3GLCT B3GNT3 B3GNT5 BAG3 BAG5 BAHD1 BAIAP2 BAZ2B BBC3 BBS4 BBX BCAT1 BCAT2 BCHE BCL11A BCL2 BCL2L11 BCL2L2 BCL7B BCL9 BCOR BEGAIN BHLHE40 BICD2 BICDL1 BLTP1 BMERB1 BMF BMI1 BMP2K BMP6 BMPR2 BNIP3L BOD1L1 BORCS6 BPNT2 BRAF BRCA1 BRD1 BRD8 BRD9 BRIX1 BRK1 BRWD1 BRWD3 BSDC1 BTBD3 BTF3L4 BTN3A2 BZW1 C12orf76 C18orf32 C19orf12 C1orf115 C1orf198 C1orf226 C21orf91 C22orf39 C2CD2 C2CD4A C3orf70 C5orf15 C5orf22 C5orf24 C6orf89 C8orf33 CA12 CABYR CACNB3 CADM2 CALB2 CALM1 CAMK1D CAMKK2 CAMSAP2 CAMTA1 CAND1 CANX CAP1 CAPN7 CAPRIN1 CAPRIN2 CARD8 CARM1 CASP10 CASP3 CASZ1 CAV2 CAVIN3 CBFB CBL CBLB CBLL1 CBR4 CBX2 CBX5 CCDC117 CCDC126 CCDC150 CCDC18 CCDC50 CCDC88A CCL28 CCN1 CCN2 CCNC CCND1 CCND2 CCNG2 CCNT2 CCP110 CCSAP CCSER1 CCSER2 CCT4 CCT5 CD164 CD2AP CD4 CD44 CD47 CD83 CD84 CD93 CD99L2 CDC34 CDC40 CDC42BPA CDC42EP3 CDC42EP4 CDC42SE2 CDCA7L CDH2 CDK1 CDK17 CDK19 CDK2 CDK5R1 CDK6 CDK8 CDKN1B CDKN1C CDKN2B CDON CDR2L CDS1 CDS2 CDV3 CEBPG CEMIP2 CENPA CENPC CENPM CENPN CENPQ CEP295 CEP350 CEP55 CEP68 CEP72 CEP83 CERS1 CERS2 CETN3 CFAP263 CFAP418 CGGBP1 CHD5 CHD6 CHD7 CHD8 CHERP CHIC1 CHKA CHMP3 CHMP4B CHN1 CHRAC1 CHST3 CHSY1 CHURC1 CIAPIN1 CILK1 CIP2A CIT CITED2 CLASP1 CLCN5 CLDN1 CLDN11 CLDN12 CLDND1 CLEC17A CLGN CLIC2 CLIC4 CLINT1 CLN8 CLPB CLSTN1 CLSTN2 CMIP CMTM3 CMTM4 CMTM6 CMTM8 CNIH3 CNKSR3 CNNM2 CNNM3 CNNM4 CNOT1 CNOT2 CNOT4 CNOT6 CNOT6L CNOT7 CNPY4 CNR1 CNTF COA7 COBLL1 COG2 COG5 COL4A4 COMMD5 COMMD9 COPZ1 CORO1C COX15 COX7A2L CPEB3 CPEB4 CPNE8 CPS1 CPSF6 CPT2 CRABP2 CRAMP1 CRCP CREB1 CREB5 CREBL2 CREBZF CRKL CRTC3 CRY1 CRY2 CRYBG3 CSDE1 CSF3 CSNK1A1 CSNK1G1 CSNK2A1 CSPP1 CSTF2T CTCF CTDSPL2 CTIF CTNNB1 CTPS2 CTSB CTSC CTTN CUEDC1 CUL5 CUX1 CWF19L1 CXADR CXCL12 CYB561 CYB5R1 CYLD CYP1B1 CYP24A1 CYP4F11 CYTH3 DAAM1 DACH1 DBN1 DBT DCAF12 DCAF7 DCBLD2 DCLK1 DCLRE1A DCP2 DCTN5 DCUN1D1 DCUN1D4 DDHD2 DDIT4 DDR1 DDX17 DDX18 DDX19A DDX20 DDX21 DDX3X DDX3Y DDX42 DDX46 DDX52 DDX6 DENND1B DENND2B DENND3 DENND5B DEPDC1 DERL1 DERL2 DGCR8 DGKE DGKH DHCR24 DHDDS DHTKD1 DHX15 DHX35 DICER1 DIDO1 DIP2B DIRAS1 DIRAS3 DIS3 DISP2 DKK2 DLD DLGAP2 DLST DMPK DNAJB12 DNAJB14 DNAJB4 DNAJB6 DNAJC10 DNAJC14 DNAJC18 DNAJC30 DNAJC5 DNAJC6 DNAL1 DNM1L DOCK10 DPH6 DPP8 DPY19L1 DPY19L3 DPY19L4 DPYSL2 DPYSL3 DSCC1 DSG2 DTD2 DTX3 DUSP18 DUSP19 DVL2 DYNC1LI2 DYNC2I1 DYRK1A DYRK2 E2F2 E2F3 E2F7 EAF1 EBF3 ECPAS ECT2 EDEM1 EDEM3 EEF1AKMT2 EEIG1 EFCAB14 EFNA1 EFNB2 EFR3A EGFR EHMT1 EIF1 EIF1AD EIF1AX EIF2AK1 EIF2AK3 EIF2S3 EIF3J EIF5 EIF5A2 ELAPOR2 ELAVL2 ELF4 ELK4 ELL2 ELL3 ELP4 EMC8 EML4 EMP1 EMSY EN1 ENAH ENC1 ENOX1 ENPP5 ENTPD7 EOGT EPG5 EPM2AIP1 EPS15 ERBB3 ERBB4 ERCC4 ERCC6 ERI2 ERMP1 ESCO1 ESR1 ESS2 ESYT1 ESYT2 ETFBKMT ETS1 ETS2 ETV3 ETV5 EVC EVI2A EVI5 EXOC2 EXOC8 EXOSC2 EXOSC6 EXTL3 FAABTP FADS1 FAF2 FAM114A2 FAM120A FAM13A FAM167A FAM193A FAM199X FAM217B FAM219A FAM219B FAM222B FAM53B FAM81A FANCA FANCD2 FAT2 FAXDC2 FBLN1 FBLN7 FBN1 FBN2 FBXL20 FBXO11 FBXO22 FBXO28 FBXO7 FBXO8 FBXO9 FBXW8 FCF1 FCHO2 FEM1C FER FERMT1 FERMT2 FEZ2 FGA FGF2 FGF5 FHIP2A FIGN FIGNL1 FIZ1 FKBP9 FKTN FLOT2 FLRT2 FMR1 FNBP1L FNDC3A FNDC3B FNIP1 FNIP2 FNTA FOS FOSL2 FOXJ3 FOXN2 FOXO3 FOXP1 FOXP2 FPGT FRAT2 FREM2 FRK FRMD6 FRS2 FUCA2 FUS FUT1 FYTTD1 FZD3 FZD4 G2E3 G3BP2 GAB1 GABBR2 GABPA GABRA1 GALNS GALNT10 GALNT3 GALNT7 GAS1 GATA4 GATAD1 GATD3 GBE1 GBP4 GBX2 GDA GDAP1 GDI2 GEMIN2 GGA2 GGA3 GGCT GHR GID8 GIGYF1 GIGYF2 GIT1 GJB2 GJC3 GK5 GLI2 GLI3 GLIS3 GLMN GLOD4 GLRX5 GLS GMFB GMNN GNA13 GNAI2 GNAI3 GNB1 GNB4 GNB5 GNG12 GNS GOLGA1 GOLGA4 GOLGA7 GOLM2 GOLPH3L GON7 GOPC GOSR1 GPALPP1 GPAM GPAT2 GPATCH2L GPBP1 GPCPD1 GPD2 GPM6A GPR107 GPR137B GPR68 GPT2 GRB10 GREB1 GREM2 GRHL1 GRIA2 GRM4 GSE1 GSTA4 GTF2A1 GTF2A2 GTF2B GTF2E1 GTF3C6 GUCY1A2 GUF1 H1-0 H1-10 H2AC11 H3-3A HABP4 HAPSTR1 HARS2 HAS3 HAUS3 HAUS8 HCN3 HDAC4 HDAC6 HDGF HDHD2 HDX HECTD2 HEG1 HELLS HERC2 HES4 HES6 HEXIM1 HIF1AN HIPK1 HIPK2 HIPK3 HK2 HLTF HMBOX1 HMGB2 HMGB3 HMGCR HNF1A HNMT HNRNPA0 HNRNPA1 HNRNPA3 HNRNPD HNRNPH2 HNRNPH3 HNRNPU HOMER1 HOOK1 HOOK3 HOXA7 HOXB7 HOXB9 HOXC10 HOXD10 HP1BP3 HS3ST3B1 HS6ST1 HS6ST2 HS6ST3 HSPA8 HTN1 HTT HUS1 HYOU1 IAH1 IBA57 ICAM1 IFIT2 IFIT5 IFNGR1 IFRD1 IFT20 IGDCC3 IGF1 IGF1R IGF2BP2 IGFBP4 IGSF3 IKZF4 IKZF5 IL13RA1 IL17RB IL1RAP INCENP ING3 INO80D INPP4B INPP5A INSIG1 INSIG2 INSM1 INTS2 IP6K1 IPO5 IPO9 IQCJ-SCHIP1 IQGAP1 IRAK1 IRF2 IRF3 IRF4 IRGQ IRS1 IRX5 ISCA1 IST1 ITGA2 ITGA3 ITGA6 ITGB8 ITPR1 ITPR3 ITSN1 JAK3 JAM3 JCAD JHY JMY JPH3 KANSL1 KARS1 KAT14 KAT6B KATNBL1 KBTBD6 KBTBD8 KCNH1 KCNMB4 KCTD10 KCTD12 KCTD2 KCTD20 KCTD21 KCTD6 KDELR2 KDM2A KDM5B KDM6A KDM7A KDR KDSR KIAA0040 KIAA0232 KIAA0513 KIAA1549L KIF14 KIF15 KIF16B KIF1B KIF20A KIF3B KIF5C KIT KLC1 KLC4 KLF12 KLF3 KLF7 KLF8 KLF9 KLHDC10 KLHDC3 KLHL18 KLHL21 KLHL24 KLHL28 KLHL8 KMT2A KMT2C KMT5B KPNA1 KPNA2 KPNA4 KPNA6 KRABD5 KRIT1 KSR1 KYNU LACC1 LAMB3 LANCL1 LARP1 LARP4 LBH LBR LCLAT1 LCOR LCP1 LDLR LDLRAP1 LFNG LGALSL LHFPL2 LIFR LIX1L LMAN2L LMBR1 LMBRD2 LMO4 LNPEP LNPK LNX2 LOC102724023 LOC102724159 LOC102724200 LONRF2 LPCAT1 LPCAT2 LPGAT1 LPP LRATD2 LRP10 LRP6 LRRC3 LRRC58 LRSAM1 LSG1 LSM14A LTBP2 LTO1 LUC7L3 LUZP2 LY6E LY9 LYN LYPD6 LYPLA1 LYRM2 LYRM4 LYRM7 LYSMD1 LYSMD2 LYST M6PR MACIR MACO1 MAGI1 MAL2 MALSU1 MAML1 MANEAL MAP1LC3B MAP2K4 MAP3K10 MAP3K2 MAP3K20 MAP3K3 MAP3K8 MAP3K9 MAP4 MAP4K4 MAP4K5 MAP9 MAPK1 MAPK1IP1L MAPK8 MAPKAP1 MAPRE1 MAPRE2 MARCHF5 MARCHF6 MARCHF8 MARCKS MARF1 MARK1 MARS2 MARVELD2 MAT2A MATCAP2 MAU2 MBD2 MBD6 MBNL1 MBP MBTD1 MCC MCFD2 MCM10 MCMBP MCMDC2 MCOLN3 MCU MDM2 MDM4 MED1 MED12L MED13L MED28 MED29 MEF2D MEGF9 MEIS1 MESD MEST METTL16 METTL2A METTL2B MEX3A MEX3B MFAP3 MFN2 MGA MGAT4A MGAT5 MGP MIA3 MICAL3 MIDN MIEF1 MIER1 MIER3 MIGA2 MINDY2 MIS12 MITF MKI67 MLEC MLLT10 MLLT6 MMACHC MME MMP1 MMP14 MMP16 MNT MOAP1 MOB1A MOB1B MOB4 MON2 MORC2 MORF4L1 MORF4L2 MORN4 MOSMO MPHOSPH9 MPRIP MPV17 MPZL1 MRE11 MRGBP MRPL33 MRPL57 MRPS24 MRPS25 MRPS35 MRPS7 MRS2 MRTFB MS4A1 MSI2 MSL1 MSL2 MSN MSRB3 MTAP MTERF4 MTF1 MTHFR MTMR2 MTMR3 MTMR6 MTOR MTR MTURN MXD1 MXD4 MYB MYBL1 MYEF2 MYLIP MYO10 MYO1C MYO5A N4BP1 N4BP2 N4BP3 NAA25 NAA60 NABP2 NADK NALF2 NANOS1 NAP1L1 NAP1L2 NAP1L4 NAP1L5 NAPA NAPEPLD NARS1 NBN NBPF3 NCBP3 NCK1 NCKAP5 NCKIPSD NDEL1 NDFIP1 NDFIP2 NDST3 NDUFA1 NDUFB3 NDUFB5 NDUFC1 NDUFC2 NECAP2 NECTIN1 NEDD4 NEDD9 NEFH NEGR1 NET1 NEU3 NEXMIF NFAT5 NFATC2 NFATC3 NFE2L1 NFIB NFS1 NFYB NFYC NGRN NHLRC2 NHLRC3 NHS NHSL1 NHSL3 NIPA1 NIPAL4 NKTR NLK NLN NNT NOAZFP NOL10 NOM1 NOTCH2 NOTCH3 NOVA1 NPC2 NPNT NPR3 NPTX1 NR2C2 NR2C2AP NR3C1 NRP1 NRXN3 NSD2 NSL1 NSMCE3 NSMCE4A NSUN4 NSUN7 NUDT21 NUFIP2 NUP160 NUP35 NUP58 NUS1 NXPH1 OAS2 OAS3 OCRL ODC1 OLFM1 ONECUT2 OPA3 OPHN1 ORAI3 OSBPL10 OSBPL2 OSBPL3 OSBPL5 OSBPL8 OSGIN2 OSTM1 OTUB2 OTUD4 OXCT1 OXR1 OXSR1 P2RX4 PABIR3 PABPC3 PABPN1 PAG1 PAICS PAIP1 PAIP2 PAK2 PALLD PALS1 PANK3 PAPOLA PAPOLG PAPSS1 PAQR3 PARD3B PARP1 PARP4 PARP9 PAX8 PAXBP1 PAXIP1 PBX1 PBX3 PBXIP1 PCDH10 PCDH11X PCDH11Y PCDH7 PCDHA1 PCDHA10 PCDHA11 PCDHA12 PCDHA13 PCDHA2 PCDHA3 PCDHA4 PCDHA5 PCDHA6 PCDHA7 PCDHA8 PCDHA9 PCDHAC1 PCDHAC2 PCDHGA1 PCDHGA10 PCDHGA11 PCDHGA12 PCDHGA2 PCDHGA3 PCDHGA4 PCDHGA5 PCDHGA6 PCDHGA7 PCDHGA8 PCDHGA9 PCDHGB1 PCDHGB2 PCDHGB3 PCDHGB4 PCDHGB5 PCDHGB6 PCDHGB7 PCDHGC3 PCDHGC4 PCDHGC5 PCGF3 PCMTD1 PCNX1 PCSK9 PDAP1 PDCD10 PDCD6IP PDCD7 PDCL PDE4A PDE4B PDE4DIP PDE6B PDE8A PDGFA PDGFD PDIA6 PDIK1L PDP1 PDP2 PDPK1 PDXK PEG10 PELI1 PER2 PEX1 PEX11B PEX13 PFDN6 PFKFB2 PFN2 PGAM1 PGAP1 PGGT1B PGPEP1 PHACTR2 PHACTR4 PHC1 PHC2 PHC3 PHETA2 PHF10 PHF12 PHF2 PHF20 PHIP PHLDA1 PHTF2 PI15 PI4K2A PIAS2 PIBF1 PIEZO2 PIGA PIGO PIK3C2B PIK3CD PIK3R1 PIP4P2 PITPNA PITPNB PITPNM2 PKDCC PKIA PKP1 PLCG1 PLCL2 PLEKHA2 PLEKHA3 PLEKHA6 PLEKHB2 PLEKHM2 PLIN3 PLOD2 PLPP3 PLSCR1 PLSCR4 PLXDC2 PLXNA3 PLXNB2 PLXNC1 PLXND1 PM20D2 PNKD PNO1 PNP PNRC2 PODXL POFUT1 POGZ POLDIP3 POLR1F POLR2G POLR3H POMT2 POU2F1 POU3F2 PPFIA1 PPFIBP1 PPIA PPIL1 PPM1B PPM1D PPM1E PPM1F PPM1H PPME1 PPP1R12B PPP1R13B PPP1R15B PPP1R2 PPP1R26 PPP1R2B PPP1R3D PPP1R8 PPP2R2A PPP2R5E PPP3CB PPP3R1 PPP4R3B PPP6C PPT1 PPTC7 PRC1 PRDM1 PRDM10 PRDM11 PRDM2 PRDM5 PRDX6 PRELID3B PRICKLE2 PRKAA2 PRKAB2 PRKACB PRKAR2A PRKCH PRKCQ PRKRIP1 PRKX PRLR PRMT6 PROM2 PRP4K PRPF38A PRPS1 PRR13 PRR14L PRR15 PRRC1 PRRX1 PRUNE1 PSAP PSD3 PSIP1 PSMA4 PSMD11 PSMF1 PSPH PTAR1 PTBP3 PTCD3 PTEN PTGR3 PTGS1 PTK2 PTPA PTPN1 PTPN11 PTPN12 PTPN3 PTPRJ PTPRK PTPRM PTS PURA PURB PWP2 PXDN PXN PXYLP1 PYGB QKI QSER1 QSOX2 RAB11FIP2 RAB11FIP5 RAB14 RAB15 RAB18 RAB1A RAB22A RAB23 RAB27A RAB30 RAB31 RAB32 RAB36 RAB3A RAB3GAP1 RAB4A RAB7A RAD23B RAD50 RAD51 RAD54L RAI14 RALA RALGAPA1 RANBP10 RANBP2 RANBP6 RAP1B RAP2A RAPGEF1 RAPGEF2 RAPH1 RASGRP1 RASSF1 RASSF5 RASSF8 RB1 RBBP6 RBBP7 RBFOX2 RBM14-RBM4 RBM19 RBM23 RBM24 RBM26 RBM4 RBM45 RBM4B RBM5 RBMS1 RBPJ RBPMS RBPMS2 RBSN RBX1 RC3H2 RCAN1 RCC2 RCL1 RCOR1 RDX RECK RETREG1 REV1 REV3L RFK RFX5 RFX7 RGL1 RGMB RGS4 RGS6 RHOBTB3 RHOT2 RHOU RICTOR RIGI RILPL1 RIMOC1 RIMS3 RIMS4 RIT1 RLIM RMP64 RNF135 RNF141 RNF144A RNF144B RNF149 RNF150 RNF169 RNF2 RNF20 RNF213 RNF215 RNF24 RNF4 RNF44 RNFT2 RNGTT RNMT RNPS1 RPE RPL17-C18orf32 RPL28 RPL37 RPRD1B RPRD2 RPS23 RPS6KB1 RPTOR RREB1 RRM2 RRP12 RSBN1 RSBN1L RSF1 RSRC2 RTF1 RTL6 RTN1 RTN3 RTTN RUBCN RUNDC1 RUNX2 S100PBP S1PR3 SACK1D SACM1L SACS SAFB SAFB2 SAMD8 SAP130 SAR1A SARAF SATB1 SBK1 SC5D SCAF11 SCAI SCARB2 SCD SCD5 SCHIP1 SCLT1 SCOC SCRN1 SCUBE3 SDC1 SDC2 SDCBP SEC14L2 SEC22C SEC23A SEC23IP SEC24A SEC24B SEC24C SEC62 SECISBP2 SECISBP2L SEH1L SELENBP1 SELENOF SELENOI SELENOT SEMA3C SEMA4C SEMA4G SEMA5A SEMA6D SENP7 SEPTIN14 SEPTIN2 SEPTIN8 SERBP1 SERINC1 SERINC3 SERPINB2 SERPINB5 SESN2 SESN3 SETD1A SETD5 SETD7 SF3A1 SF3A3 SF3B4 SF3B6 SFRP2 SFT2D3 SFXN1 SFXN5 SGPL1 SGTB SH3BGRL SH3BP4 SH3GLB1 SHANK2 SHLD2 SHMT1 SHPRH SHQ1 SHROOM2 SHTN1 SIKE1 SIM2 SIN3B SIPA1L2 SIRT1 SKA3 SKIC8 SKP1 SLAIN2 SLAMF6 SLAMF7 SLC10A7 SLC16A6 SLC19A1 SLC1A1 SLC1A2 SLC22A3 SLC25A1 SLC25A10 SLC25A13 SLC25A36 SLC25A37 SLC25A39 SLC25A43 SLC25A44 SLC25A53 SLC26A2 SLC27A5 SLC2A13 SLC2A3 SLC30A7 SLC31A1 SLC35B4 SLC35E1 SLC35F5 SLC35F6 SLC36A1 SLC38A1 SLC39A10 SLC39A13 SLC39A14 SLC39A6 SLC39A8 SLC39A9 SLC40A1 SLC45A3 SLC46A1 SLC47A1 SLC4A4 SLC4A7 SLC5A3 SLC66A2 SLC66A3 SLC6A15 SLC6A6 SLC6A8 SLC6A9 SLC7A11 SLC7A2 SLC7A6 SLC7A6OS SLF1 SLFN5 SLITRK5 SLK SLTM SMAD2 SMAD7 SMARCA1 SMARCA2 SMARCA5 SMARCD1 SMC1A SMC2 SMCHD1 SMG7 SMIM13 SMOC1 SMOX SMURF1 SNAP23 SNAP25 SNAP29 SNAPC1 SNN SNRNP48 SNRPN SNTB2 SNURF SNX13 SNX19 SNX24 SNX29 SNX30 SNX4 SOBP SOCS1 SOCS3 SOCS4 SOCS5 SOCS7 SORD SORT1 SOS2 SOWAHC SOX11 SOX3 SOX4 SOX6 SOX7 SP4 SPARC SPART SPATA2 SPATS2L SPCS2 SPECC1 SPICE1 SPIN4 SPOCK1 SPOCK3 SPOUT1 SPPL3 SPRED2 SPRY4 SPTSSA SQSTM1 SRCIN1 SREBF2 SRGAP1 SRPK2 SRPRA SRSF1 SRSF10 SRSF11 SRSF2 SRSF7 SSBP3 SSR3 SSRP1 SSX3 STAC STAM STAMBP STAT3 STAT5B STIL STIM1 STK10 STK17B STK24 STK33 STK35 STK38L STK4 STMN1 STOX2 STRAP STX12 STX6 STYX SUB1 SUDS3 SUN2 SUSD5 SV2A SV2B SVIP SYBU SYDE2 SYK SYNCRIP SYNE3 SYNGAP1 SYNGR3 SYNJ2BP SYNM SYNPO SYNPR SYNRG TAB3 TADA2B TAF11 TAF13 TAF3 TAF9B TANGO6 TAOK1 TAPBP TASOR TBC1D19 TBC1D22B TBC1D24 TBC1D9B TBL1X TBL1XR1 TBX3 TCEA1 TCF12 TCF3 TCF4 TCF7L2 TCTA TDG TDRD1 TDRKH TDRP TEAD1 TEC TECPR2 TEDC1 TELO2 TENT4A TENT5A TERF2 TERF2IP TESMIN TET3 TEX2 TFAM TFAP2A TFG TFR2 TFRC TGFBR1 TGFBR3 TGFBRAP1 TGOLN2 THAP1 THBD THBS1 THBS2 THUMPD1 TIAM1 TIFA TIMP2 TIMP3 TIPARP TIPRL TK1 TLE3 TLK2 TLNRD1 TM2D2 TMBIM6 TMCC1 TMCO1 TMCO4 TMED5 TMED7 TMEM106B TMEM127 TMEM129 TMEM132B TMEM165 TMEM167A TMEM167B TMEM168 TMEM170B TMEM178B TMEM18 TMEM182 TMEM201 TMEM209 TMEM245 TMEM248 TMEM25 TMEM41A TMEM59 TMEM64 TMEM74B TMEM86A TMEM87A TMEM9B TMOD2 TMPO TMPRSS3 TMSB15B TNFAIP2 TNFRSF11B TNFRSF19 TNFRSF1B TNKS TNKS2 TNPO1 TNRC6A TNRC6B TNRC6C TOLLIP TOMM20 TOMM34 TOMM6 TOMM7 TOPBP1 TOX TP53BP2 TP53INP1 TP53INP2 TP63 TPBG TPD52L1 TPM3 TPRG1L TRABD2B TRAF2 TRAF4 TRAM1 TRAM2 TRAPPC10 TRAPPC6B TRIM14 TRIM2 TRIM35 TRIM36 TRIM4 TRIM62 TRPC1 TRPC4AP TRPS1 TRUB1 TSC1 TSC22D3 TSEN15 TSEN54 TSLIG2 TSPAN12 TSPAN13 TSPAN15 TSPAN17 TSPAN5 TTBK2 TTC31 TTC39A TTC39C TTC8 TTC9 TTF2 TTL TTLL12 TTPAL TUB TUBA1A TULP4 TWNK TXLNA TXLNB TXLNG TXNDC12 TXNDC16 U2SURP UBAP2 UBE2D1 UBE2D3 UBE2E3 UBE2G2 UBE2J1 UBE2J2 UBE2K UBE2N UBE2O UBE2V2 UBE2W UBE3B UBE4A UBN2 UBR1 UBR2 UBTD2 UBXN2A UGCG UHMK1 ULK2 ULK3 UNC13B UNKL UPF1 UQCC1 UQCR11 URGCP-MRPS24 USF3 USP14 USP15 USP21 USP31 USP32 USP34 USP35 USP36 USP4 USP40 USP47 USP48 USP5 USP53 USP54 USP6 USP6NL USP9X UST UTP14C UTP15 UTY VAMP3 VANGL1 VAPB VASH1 VAV2 VAV3 VCL VCPIP1 VDAC3 VEZF1 VEZT VGLL3 VGLL4 VKORC1L1 VMA21 VPS13A VPS13C VPS26C VPS36 VPS37A VPS52 VTI1B WARS2 WASF2 WASF3 WASL WBP1L WDCP WDFY3 WDR26 WDR35 WDR37 WDR4 WDR47 WDR48 WDR77 WDR82 WEE1 WFDC1 WFS1 WIPI2 WLS WNT10B WSB2 WWC2 WWC3 WWTR1 XBP1 XK XPO5 XRCC6 XRN1 YAP1 YEATS2 YIPF3 YOD1 YPEL3 YTHDC1 YTHDF3 YWHAG ZBED4 ZBED6 ZBTB24 ZBTB34 ZBTB37 ZBTB39 ZBTB40 ZBTB41 ZBTB43 ZBTB5 ZBTB7C ZBTB9 ZC2HC1C ZC3H11A ZC3H12C ZC3H6 ZC3H7B ZCCHC14 ZCCHC24 ZCCHC3 ZCCHC9 ZCRB1 ZDHHC17 ZDHHC21 ZDHHC9 ZEB2 ZFAND5 ZFHX3 ZFP30 ZFP36 ZFP36L2 ZFP90 ZFR ZFYVE16 ZHX1 ZIK1 ZKSCAN5 ZKSCAN8 ZMIZ1 ZMPSTE24 ZMYM2 ZNF100 ZNF12 ZNF148 ZNF181 ZNF197 ZNF207 ZNF211 ZNF22 ZNF236 ZNF24 ZNF25 ZNF260 ZNF264 ZNF275 ZNF280B ZNF280D ZNF3 ZNF302 ZNF317 ZNF326 ZNF333 ZNF341 ZNF362 ZNF367 ZNF385A ZNF385B ZNF395 ZNF417 ZNF431 ZNF460 ZNF483 ZNF506 ZNF518A ZNF530 ZNF543 ZNF547 ZNF572 ZNF584 ZNF594 ZNF605 ZNF614 ZNF615 ZNF616 ZNF618 ZNF623 ZNF624 ZNF629 ZNF652 ZNF655 ZNF697 ZNF70 ZNF704 ZNF71 ZNF711 ZNF714 ZNF74 ZNF75A ZNF772 ZNF776 ZNF780B ZNF83 ZNF91 ZNF93 ZNHIT3 ZNRF3 ZRANB1 ZSCAN12 ZSCAN22 ZSCAN31 ZSWIM4 ZXDB ZYX ZZEF1
